Gene lists read by software from the paper's tables and supplementary files (Rummagene). Names were converted to human gene symbols, whatever the organism studied; row order is not kept.

Genes (32): KDR, TGFBR1, HHLA2, PDCD1, HAVCR2, IL10RB, TGFB1, BTLA, LAG3, ENTPD1, CD48, CD86, CD40, TIGIT, CXCL12, CD96, CD244, PDCD1LG2, CD274, IL10, CD28, ADORA2A, LGALS9, CD70, CTLA4, CD27, CD40LG, CD80, CXCR4, VTCN1, CSF1R, CD160
Column: WJGO-16-2091.nxml-Table_4-Gene

Genes (32): MICB, TNFSF13, TNFRSF17, TNFRSF8, TNFSF4, TNFSF14, IL6, TNFRSF18, TNFRSF4, IL2RA, RAET1E, TNFSF18, KLRC1, IL6R, TNFSF13B, ULBP1, TNFRSF13C, TMIGD2, TNFRSF9, TNFSF9, PVR, ICOSLG, NT5E, KIR2DL1, TNFRSF13B, TNFSF15, KIR2DL3, TNFRSF14, TNFRSF25, LTA, KLRK1, ICOS
Column: WJGO-16-2091.nxml-Table_4-Gene_1

Paper: PMC11099457
